Paper: PMC12350819
Gene lists read by software from the paper's tables and supplementary files (Rummagene). Names were converted to human gene symbols, whatever the organism studied; row order is not kept.

Column: WRNA-16-e70022.nxml-TABLE_1-Feature
Genes (11): SOX2 E2F1 EP300 KLF4 CTCF MYC GATA1 NANOG ESRRB ESR1 RAD21
